Paper: PMC11414107
Source: Rummagene, which extracts columns of genes from supplementary tables. Genes are given as human symbols even where the study used another organism, and not in the table's order.

Column: 13041_2024_1143_MOESM1_ESM.xlsx-Cilia-associated_genes-Ensembl_Gene_ID
Genes (926): CEP89 EVC CAV1 ARF4 PRKAR2A ATG7 GNAQ CFAP61 CRB3 ZNF423 CAPSL ARFGEF2 PCDHB15 CATSPER1 FNBP1L ODAD1 NUP37 CCSAP NPHP1 TXNDC8 GALR3 CEP63 ABCA4 CEP162 IFT140 YWHAQ TUBB DNAI7 PTPRK SAXO1 MAP1A CTNNB1 MYG1 IQUB EZR TMEM67 ATAT1 RALGAPA1 SNX10 SKP1 NEURL1 GNAT1 CEP290 TUBA3D NAPEPLD POC1B DCTN2 PEX6 CCT2 NHERF1 SDCCAG8 DNAAF19 RIBC2 ATP6V1C1 PFN2 PKHD1L1 PRKACA FANK1 TUBGCP4 C2CD3 ADCY10 MACIR HIPK1 KATNAL1 CETN2 SAXO6 PPP1R7 MORN3 WRAP53 STRC RP1 RSPH10B NAXE ASAP1 LRP2BP PIK3C3 APOO CCDC172 RAB11FIP3 TBC1D30 TUBA1A PFKM EFCAB7 PLA2G3 HTR6 TP53BP1 GLIS2 IFTAP MAP9 AHI1 CFAP300 GUCA1A CCDC88A ACTL7A CATSPER3 ABHD2 TRAPPC10 FAM229B RANBP1 CEP72 KIF3B CCDC170 TEX9 CST11 STX3 CYB5D1 TEKT5 SPEF1 PKM DRC4 ROPN1B LAMA5 RAB27A DRC3 SPEF2 PPEF2 TSNAXIP1 ACTR1A TEKT3 CEP164 EXOC6B GSTA1 CCDC17 TCTN3 SPMIP6 PGK2 YWHAG CASK GPR83 MYB CCR6 PARD6A NBEA CIMAP1A IFT57 RBKS FLNA UBE2B HAUS7 GUCA2B TUBB4B ARR3 AK1 HYLS1 TRIM32 HSPA4L DNAL4 RSPH9 TEKT4 CFAP210 AVIL FBXO15 TPGS1 CCDC28B VWA3B STK33 ALDH1A1 MOK AKT1 OXCT2 MAL PRKAR2B IQCB1 DNAI1 TMEM141 ATP6V0D1 CPLANE1 RAB10 DRC1 DNAH2 SCLT1 TBCC CNTRL SPAG1 TTLL1 ENAH ANKMY2 ACTR3 LCA5 ODF2 PPP5C DZIP1L IQCH GRK7 OFD1 DRC8 DNAAF4 COQ10A KCTD17 NDE1 DNAJB13 ENKD1 RIBC1 EML1 RSPH14 CIMIP6 VPS35 TTK DNAJA1 DNHD1 DSTN RFX2 IFT88 SNAP25 DCTN1 CFAP52 GSTM3 EXOC5 ATG3 TTLL3 DZANK1 EXOC3 CFAP90 CEP43 RIPOR2 PDZD7 ANXA1 KIF5C TRIP11 IFT70B BBS4 DPYSL2 ARL13B RRAD CLDN2 MAP4 DEFB1 ATP2B4 FOCAD CATSPER2 TRIM59 CEP295NL NPHP3 PCDH15 HOATZ TACR1 AKAP9 LRRC23 E2F4 IFT27 PSEN1 NUBP1 GPR157 DNAL1 CFAP74 ROPN1L DNAH3 ANO2 IFT56 SPAG4 TAS2R43 CCNO RPGRIP1 CABYR ULK4 ODAD2 DLD TMEM138 TUB LYZL4 PRKAR1A OPN1LW KIF17 PLEKHB1 GPI FUZ CSNK2B WDPCP INTU CYRIB TUBGCP3 RHO GUCY2F CARS1 TUBGCP6 NUDCD3 RSPH3 WDR5B DYDC2 PCARE TTC29 CNGA2 PRKAR1B DRD5 HSP90AA1 IFT54 TTLL9 GORAB TMEM231 TULP3 WDR47 RAB17 HUWE1 RSPH4A RSPH10B2 TEKT1 NT5C3A GUCA1C CFAP46 GLI2 C21orf58 CEP126 ATP6V1D SMO HAUS5 TULP1 PIH1D2 ADGB GPR161 DNM2 NEK1 DYNLT2B RAB36 MNS1 CENPF DNAH11 CIBAR1 GALNT11 ATP2A2 MERTK MKKS IFT43 IFT81 SLC9C1 AKAP3 DYNLT1 RAB15 TPPP3 NME8 CERKL LZTFL1 ELMOD3 SLC9B2 ARL2BP CEP70 PIK3R4 PKIG TUBB2B CCDC78 CIMIP1 HSP90B1 DYNC2H1 HK1 RAPGEF2 GNA11 APOBEC4 EXOC6 GNB5 INHA HAUS8 TULP2 CFAP58 CEP120 CIBAR2 SNTN ALMS1 ABCC4 CCDC191 CFAP20 DAW1 SLC22A4 ODAD3 CNGA3 USH2A HAUS6 ODF1 LDHC LRRC43 SAXO2 ADCY6 CSNK1E SLC26A3 STOML3 CFAP53 AMBRA1 TTLL7 CCDC146 RP2 HAUS2 LRBA DCTN3 GNAS IFT46 MCIDAS LRGUK BBS10 UBXN10 ACTR2 GRK2 MARK4 DAAM1 PDE6A DNAH12 ZBBX USH1G DYNLT4 PPP2CB CALML4 GFY SEPTIN12 DDX6 HNF1A PIGS PDE6G SPATA7 BBS9 CNGB3 GRK4 IFT172 TMEM232 TUBA1B BBS5 CPAP CPLANE2 HMGB2 AKAP4 MYOC TTLL8 NGFR TUBG1 AK7 DRC2 DYNC2I1 CETN3 GSK3B DZIP1 CATSPER4 DNAH10 CFAP251 DNAJA4 CSNK1G1 NME5 TMEM17 SEC63 CNGA1 ORC1 HIF1A KNCN CIMAP3 ENKUR SEPTIN9 RABGAP1L KIF5A MYH10 CFAP157 HAUS3 MAP1LC3B GNAT3 CFAP65 TCP11 USH1C KIF3C CDK5RAP2 HDAC6 DRC7 CETN1 EHD3 CFAP77 PTGS1 ONECUT2 DVL1 MYO15A CEP20 B9D1 KATNAL2 TTBK2 SAG GUCY2D PDC KIF3A PDE1C AURKA SCNN1A MROH2B TPPP2 NME7 MAPRE3 DNAAF1 IQCE CEP104 CLXN UMOD MORN5 RILP SNAP29 CEP135 CCP110 RFX3 HYAL3 NTPCR POR CFAP43 JHY CFAP221 HAP1 DNALI1 ANKS6 AGBL4 CYLD PDE4C GABARAP ULK3 LRRC46 COPS8 CFAP95 RAB23 MKS1 CDHR3 CCDC13 DPCD PCNT DNAAF6 ADCY5 ERICH5 OPN1MW DDAH1 VHL RPGRIP1L CROCC GLI1 TTC8 RAN SRGAP3 CFAP126 HAVCR1 ABLIM1 STIL NEK11 PSMC5 DYNC2I2 MAPRE1 DNAI2 FAIM CLBA1 TTC21A PABPC1L CACNA1F CCDC63 CEP192 NUDC SORD TMEM107 DNAI3 CLASP1 TOGARAM2 DNAAF2 KIF7 CFAP263 NUP62 SYNE1 IFT25 CEP250 TRAPPC3 GUCA1B ATXN10 MAP6 TOGARAM1 PROM2 PKD1L1 CATSPERE SLIRP NEK8 IQCK CEP41 RRH MYO5A DNAH5 NIN TBC1D32 CILK1 PDE6D PRCD CFAP276 IFT80 BBS2 CYFIP2 IFT52 VANGL2 ABHD6 CNGA4 BEST2 CFAP73 OPN4 EFCAB12 YWHAE CEP19 GNAT2 CBY1 RAB3IP FBF1 LRRC73 NUBP2 CCDC183 CCT3 DRD2 TTC21B DNAAF3 CAPS PTPN23 TRPV4 IFT70A PKD2L1 CDC14A TTLL5 DRD1 WDR5 CCDC81 CLTB ADGRV1 NOTCH1 RABL2B SPATA17 TRAPPC9 ZNF474 LRRC34 CATSPERZ SUFU DNAH8 BBS1 POC1A RGS9 TNPO1 SSNA1 SYNE2 OSBPL6 HAUS4 PTCHD3 EEF1A1 PRKACB TULP4 CCDC181 ERICH3 PROM1 DYDC1 CFAP410 ADAMTS16 ELMOD2 OPN1SW TCHP ATG5 C6orf118 CCT8 HSPBP1 IFT22 BBIP1 CFAP100 RGS22 KIFAP3 TUBB4A SPTBN5 SPATA4 C7orf57 POMK XPNPEP3 SPATA6 TMEM237 SHROOM3 TSGA10 HSPA1L RPGR FSCB HSPA8 PSEN2 PLCB4 MORN2 IFT38 TTLL4 TUBA4A PARD3 SLC26A6 CSTPP1 IGBP1 PHLPP2 TACR3 NUP93 TEKT2 TCTN2 DYNLRB2 PLK4 LRRC49 SASS6 MAK RABL2A PCM1 RILPL1 DMD CCDC33 TAS2R4 CNGB1 CEP76 GMNC ABLIM3 OSCP1 DNAH7 MAGI2 RO60 TUBA1C KLC3 CEP57 TUBE1 RAB28 CDHR1 MLF1 BBS12 CCDC74A UNC119B ROM1 ATG16L1 AKAP14 SEC61A2 GSTA2 PACRG PKD2 PRKACG CATSPERD AGBL2 TMEM216 DYNLRB1 PPP2R1A EHD1 EIPR1 IFT20 DRC10 CDH23 OCRL TMEM80 CABCOCO1 WDR19 DNAAF8 SHANK2 NEK2 NUP35 SLC9B1 TAS2R46 TUBB2A TCTN1 RILPL2 EVC2 ZMYND12 OPN3 SEPTIN7 B9D2 SF3B2 NOTO KIF24 CDK1 INVS CFAP299 MYO7A ARL6 NPY2R GLI3 ATMIN CSNK1D RSPH1 DISC1 CFAP70 SPAG6 AP3M2 TTLL11 PPID PKD1 VDAC3 DNAAF11 IFT122 WDR35 NUP214 CEP83 CC2D2A CEP131 SEPTIN4 SFI1 CCDC74B MYRIP TCEA2 ENPP5 DNAH17 SEPTIN6 SLC25A31 PSMC2 IFT74 TMEM218 SF3A1 RUVBL2 NINL KIF9 RGS9BP CKAP5 HAUS1 IPO5 KIAA0586 CIB2 CFAP36 RNF38 ZMYND10 ATG14 TTLL6 DNAH9 DNAAF5 SQSTM1 FLCN AK2 JADE1 CDK20 DYNC1I2 PIBF1 PIN1 SPAG17 ATP8A2 WHRN DNAH14 DRC9 SCCPDH GNB1 WRAP73 PRPH2 PIERCE1 CNOT10 EVI5L DYNC2LI1 CLTC BBS7 TEX26 SLC27A2 WWTR1 CEP97 DNAH6 CABS1 KIF5B PHTF1 HTT GSN KIF19 MCHR1 ARHGAP35 TACR2 KIAA0753 TTC12 TSPEAR CYS1 SHH DCDC2 DNAI4 DLG5 RAB8A SPTAN1 CEP78 FAM216B HSP90AB1 HYDIN MYO5B RUVBL1 TOPORS KIF27 CSNK1A1 DYNC1H1 AGR3 PGAM4 MAP1B FAM81B GRK1 PDE6B PAFAH1B1 ADCY3 TUBGCP2 CDC14B CELSR3 APP STK38L OPN5 TSSK1B CFAP54 NEK4 TAPT1 NPHP4 CFAP45 KIF2A ZSCAN18 CFAP69 CATSPERB RFX4 BBOF1 DHRS3 CCDC40 STK36 MDH1B CALCR RTTN PTCH1 CFAP298 GRXCR1 ARL3 EPS15 CFAP91 CFAP161 ARMC3 RAB11A SLC47A2 CATSPERG EFHC1 GNGT1 CEP152 DRC11 KCNRG HHIP SEPTIN2 DYNLL1 KCNJ16 PTPDC1 SPAG16 AK8 DNAH1 CFAP418 INPP5E FAM161A SSX2IP SPA17 PLK1 ONECUT1 NEDD1 PHC1 PKHD1 FOXJ1 EXOC4 EFHC2 EFTUD2

Column: 13041_2024_1143_MOESM1_ESM.xlsx-Cilia-associated_genes-Associated_Gene_Name
Genes (923): DNAH2 EPS15 CFAP221 DNAH8 RAB11FIP3 VANGL2 RAB27A MAPRE3 NEK1 CLTB SEC61A2 DRC7 GNB5 EML1 MYB CFAP418 NIN PFKM RFX2 HHIP CSNK1G1 AK7 NUDC RP1 MLF1 MAK CETN2 MDH1B HMGB2 CEP290 FAM229B PCDHB15 TPPP2 SPATA7 HAUS4 CFAP263 ANKMY2 NUP35 CEP78 SSX2IP NUP93 VWA3B PCM1 JADE1 PPP5C CFAP90 CIBAR2 CDHR3 PIH1D2 CCDC17 GABARAP SLC25A31 TUBGCP4 CPLANE2 ODAD1 DRC10 TACR2 ARL6 HSPA1L GPR161 DYNC2LI1 HOATZ KIF27 DEFB1 WDR47 AGBL2 CBY1 APP ATG5 SLC9C1 DCTN2 SASS6 PDE6A MOK ABHD6 PKD2L1 FBF1 CCDC172 MYO15A TRAPPC9 PCNT ADCY10 LRRC23 CFAP91 CPLANE1 FAM216B DLD CFAP52 WRAP73 TUBA3D XPNPEP3 DNAH5 CCDC13 DNAI7 DNAAF4 ARMC3 NPHP3 GRK2 STK33 CEP72 PDC OXCT2 DRC3 DNAH6 CFAP46 IQUB LYZL4 KIF19 TOGARAM2 TEX9 IQCH CATSPERD EXOC6 TACR3 STOML3 ROPN1B CEP164 RAPGEF2 SPTBN5 NEK4 TNPO1 BBS9 TTC29 MAP1LC3B BBS5 CFAP69 DRD1 RAB36 JHY RALGAPA1 OCRL TAS2R46 CFAP77 CC2D2A HAUS2 MCIDAS FLNA TSSK1B COQ10A RP2 FAIM ARL2BP NBEA UBE2B CAV1 OSBPL6 TRAPPC10 MYO5A ARL3 IFT57 MAL RSPH10B WDPCP TXNDC8 ATP2B4 IFT38 PTCH1 CCDC88A ALMS1 CABS1 HAP1 EHD3 SPAG17 GSTM3 DNALI1 RO60 SPEF1 NDE1 RAB17 CFAP276 DRD2 CATSPERZ PRKACG DNAAF1 DNAAF2 DZIP1L TMEM107 PTPRK TTLL3 GRK1 RIBC1 CDK1 RILP PRKACA PLEKHB1 MCHR1 NPY2R RABL2A PGK2 SNTN KIF5C TCTN1 NAXE CEP20 AK2 KATNAL1 TBC1D30 USH2A HUWE1 MAP1B DYNLT1 MYO5B ONECUT2 CFAP298 PIERCE1 TEKT1 ZMYND12 MAPRE1 CYRIB VPS35 EHD1 DYNLRB1 PROM1 KNCN SAXO1 HSP90AA1 SLC22A4 TTLL6 DRC2 GUCA1B TULP1 KIF5B SCCPDH DCTN3 ALDH1A1 KIF9 PSEN2 DZANK1 DRC1 RSPH1 INVS ELMOD2 AKAP9 RSPH14 SLC26A3 DVL1 NOTCH1 IFT88 GLI3 PLCB4 MYRIP CFAP36 DCTN1 PAFAH1B1 TUBA1A CEP70 IPO5 PHC1 RAB11A BBS4 PPP1R7 IGBP1 ADCY6 GSTA2 RAB28 SLC47A2 CFAP300 CSNK1D TSNAXIP1 DNAH10 KIF3B CCDC74B ATP6V1C1 OSCP1 POC1A SPAG16 HSPA8 RSPH4A CATSPERG CFAP95 EFTUD2 ENPP5 RILPL1 TAS2R4 FBXO15 CLTC TULP3 CEP250 KIF7 YWHAE COPS8 NOTO MORN3 MACIR CIMAP3 B9D2 CCSAP IQCB1 TUBA1C NUDCD3 TUBA1B IFT81 CCNO NUBP1 CFAP58 NEURL1 GALNT11 PROM2 DYNLL1 SF3B2 TBCC HYAL3 EVC2 CERKL MYG1 CCDC181 CPAP CTNNB1 CNGA3 RAN AKAP4 DPYSL2 DMD KIAA0586 GNB1 RAB8A AKAP3 GORAB HSP90AB1 CFAP65 NEK8 RRAD TMEM232 HAUS5 PDE6G CYFIP2 SCNN1A GNAT1 CSNK1E HAUS6 CIBAR1 GUCA1C DNAL4 KIFAP3 FNBP1L TCEA2 ARHGAP35 EFCAB7 CFAP410 SPA17 PKHD1 USH1C TAPT1 RAB23 TUBB4B SCLT1 MYO7A GNAQ DAW1 RILPL2 CLDN2 LRRC73 ADAMTS16 ERICH5 CEP63 CFAP54 CCDC78 TEKT3 CACNA1F CEP162 NME5 RIBC2 ENAH FAM81B PLK1 IFT140 NINL DYDC1 INTU LRRC49 IFT22 IQCE TRIM59 DNAJB13 IFT20 CATSPERE GMNC CFAP53 TEKT2 TUB POC1B ABHD2 NGFR HNF1B CATSPER1 CCDC40 CABCOCO1 PTPDC1 GSK3B EVC RIPOR2 CFAP157 CFAP45 ARF4 CFAP70 PIGS CABYR CETN3 TTLL9 DRC8 ELMOD3 IFT70A DISC1 DNAH3 TTLL1 NEDD1 DYNC1I2 PLA2G3 DYNC2I2 TTLL8 CLBA1 TUBGCP6 AURKA CNOT10 ADGB TEKT4 CLASP1 SSTR3 PIBF1 SPATA17 HSP90B1 IFT46 HYLS1 CDC14B RSPH3 HYDIN PRKAR2A SFI1 GALR3 AKT1 ULK3 MKS1 EXOC4 CNGB1 CASK SPAG1 OPN1MW CCP110 CALML4 SMO PKHD1L1 BBS1 PGAM4 CELSR3 LRRC34 DAAM1 STK38L CFAP100 APOO BBS10 RPGRIP1 CCT8 TCHP NUP62 PTGS1 TUBB4A RHO BBOF1 ABCC4 GNAT2 CEP135 WWTR1 C2CD3 TP53BP1 CYB5D1 TCTN3 NUP214 DNAI1 CIMIP6 MNS1 KIF17 ODF1 CFAP20 RAB10 IFT56 IFT43 CCDC63 FOCAD SPMIP6 RABGAP1L TUBGCP2 PLK4 DNAH7 RAB3IP VDAC3 AKAP14 UNC119B CATSPER2 CETN1 PHLPP2 GPR83 EXOC6B LCA5 PCDH15 OPN1LW FUZ STIL ATP6V1D BBIP1 ATMIN IFT122 SHANK2 ATG16L1 CDK20 GSTA1 CCDC170 KIF24 CAPS IFT54 RGS9BP TTC12 ODAD3 SPAG4 PKIG HK1 FAM161A GUCA2B GNGT1 PSEN1 PSMC2 ATG3 CEP19 PFN2 POMK SAXO2 PPP2R1A CROCC DYNC2H1 SHH TTC21B MAP6 SDCCAG8 RSPH9 CRB3 CCT3 ROPN1L TBC1D7 PRKACB OPN1SW RSPH10B2 PKD1 EEF1A1 CCDC81 BBS7 TUBB3 CATSPER3 MYOC GUCY2F CCDC28B POR CEP89 WDR35 HSPA4L CCDC74A CCDC146 OPN5 BBS2 CALCR SYNE1 TMEM231 SNX10 TMEM17 CFAP61 NEK2 RTTN DNAH14 OPN4 TUBA4A KIAA0753 CDH23 PRKAR1A ORC1 CYLD HIPK1 RPGR TUBE1 CEP104 CNGA1 SPAG6 KIF5A LRGUK ERICH3 PSMC5 UBXN10 ENKD1 LRRC46 CFAP73 RGS22 TMEM216 CFAP161 CEP57 HSPBP1 RUVBL2 EXOC3 UMOD ZBBX PDZD7 CLXN TMEM138 SYNE2 TOGARAM1 KCTD17 EFHC2 PCARE RPGRIP1L IFT172 TMEM67 INPP5E PTPN23 RUVBL1 GUCY2D CCT2 PHTF1 DNM2 PDE6D CST11 CDC14A ZSCAN18 ABLIM3 DNAI4 SLIRP GUCA1A TAS2R43 TULP2 FSCB IFT74 MORN5 TULP4 TEX26 MERTK CNGB3 CEP126 CSTPP1 TCP11 CCR6 APOBEC4 ATG14 NPHP4 IFTAP ANO2 KIF2A TTC21A TSPEAR GNA11 AK1 RFX4 FOXJ1 CIMIP1 ZNF423 AVIL DNAH12 IFT25 LDHC INHA SF3A1 MAGI2 CSNK2B TPPP3 SLC26A6 ABCA4 MAP9 ADCY5 SPATA6 DYNLRB2 CEP41 DDAH1 ARL13B DHRS3 RNF38 MAP4 CEP76 DRC4 PTCHD3 NME7 CEP43 CFAP251 DNAAF6 IQCK ZMYND10 ATG7 DYDC2 NUBP2 TRIP11 TUBGCP3 HIF1A DNAH1 CFAP74 SPEF2 TMEM218 HTT STRC WDR5B ODAD2 DYNC1H1 MROH2B CILK1 ARFGEF2 CKAP5 RRH KIF3A CENPF PEX6 CATSPER4 LAMA5 CNGA2 DCDC2 FLCN DYNLT2B CFAP43 HAUS8 RGS9 ANXA1 DYNLT4 PKM SAG TMEM80 RANBP1 ATP2A2 ATAT1 OFD1 CSNK1A1 TPGS1 CEP83 CDHR1 TOPORS SQSTM1 ATXN10 TRPV4 PKD2 TMEM141 CARS1 DNHD1 SKP1 SLC9B2 AMBRA1 TTC8 HAUS7 ENKUR CEP120 EIPR1 CIMAP1A KLC3 KCNJ16 PABPC1L CCDC33 ARR3 SHROOM3 SNAP25 ROM1 CFAP210 LRBA TUBB2B C21orf58 STX3 TMEM237 SRGAP3 DNAJA1 C6orf118 MYH10 GSN BBS12 GNAT3 TUBGCP5 PACRG HAUS3 ACTL7A TTLL11 DNAJA4 NT5C3A ONECUT1 CFAP126 YWHAG SPATA4 CEP152 SUFU IFT80 EZR DNAL1 EXOC5 AP3M2 PDE1C KIF3C GNAS PPID TTK HAVCR1 ATP6V0D1 CEP192 TACR1 TUBB2A IFT52 E2F4 GLIS2 HDAC6 PIK3C3 CCDC39 DNAAF11 AGBL4 HNF1A DSTN SORD ODF2 NUP37 TTLL5 GPR157 STK36 BEST2 SAXO6 NEK11 ADGRV1 EFHC1 DPCD AHI1 DNAH9 CCDC191 CNGA4 CFAP206 PPEF2 HAUS1 ANKS6 ACTR2 CAPSL SNAP29 EVI5L DNAI3 LZTFL1 USH1G NAPEPLD RABL2B TUBB PARD6A PRPH2 HTR6 MKKS DNAAF3 NPHP1 PRKAR1B NME8 WDR5 WHRN DNAI2 PARD3 DNAAF19 PDE4C DNAAF8 ACTR3 TRAPPC3 TTLL7 LRRC43 MAP1A TEKT5 SPTAN1 DRC9 CIB2 LRP2BP SLC27A2 DDX6 ACTR1A NTPCR TTBK2 PRKAR2B CDK5RAP2 DYNC2I1 DZIP1 GRXCR1 GRK4 DRC11 DNAH11 PIK3R4 IFT27 YWHAQ DLG5 VHL GLI2 GPI TBC1D32 CNTRL MORN2 CFAP299 RBKS RAB15 TUBG1 ATP8A2 PKD1L1 GLI1 ASAP1 ABLIM1 TRIM32 KATNAL2 TTLL4 DRD5 CATSPERB MARK4 EFCAB12 PIN1 CYS1 ULK4 TSGA10 CCDC183 PDE6B RFX3 WDR19 TCTN2 AGR3 NHERF1 SSNA1 OPN3 C7orf57 SEC63 DNAAF5 WRAP53 AK8 PPP2CB ADCY3 ZNF474 DNAH17 PRCD GRK7 SLC9B1 FANK1 KCNRG B9D1 CEP97
